Paper: PMC8359384
Gene lists read by software from the paper's tables and supplementary files (Rummagene). Names were converted to human gene symbols, whatever the organism studied; row order is not kept.

Column: MEC-30-3645-s003.xlsx-Table_S8-Unnamed_3
Caption: genomic selection (Gienapp et al., 2019; Verhagen, Gienapp, et al., 2019 details in Methods **S1**)  Table S1‐S22  Click here for additional data file
Genes (7): BTC CFAP45 CLUH DLG3 NR5A1 NUDC SLC6A9

Column: MEC-30-3645-s003.xlsx-Table_S15-Unnamed_3
Caption: genomic selection (Gienapp et al., 2019; Verhagen, Gienapp, et al., 2019 details in Methods **S1**)  Table S1‐S22  Click here for additional data file
Genes (103): ABCG4 ABHD15 ACKR5 ARHGEF2 ARRDC2 ASIC4 ATXN1 BAIAP2 BNC1 BRINP1 CBFA2T2 CD40 CDH23 CEND1 CHTOP CILP2 CLU CNTD1 CREB3L4 CRLF1 CRYBA4 CRYBG2 CUX2 DAB2IP DBNL DDB1 DLG3 DLX4 DNMT3A DRC7 DYRK3 EDA2R EIF2D EPB41L1 EPHA2 FASTK FBLN7 FIBCD1 FRMD5 FSD1 GMEB1 GNAI3 GPATCH3 GSE1 HCN2 HOXC13 IGFBP4 INHA IP6K3 ITM2C KCNJ4 KIF12 KRT18 LASP1 LBX1 LCK LIN28A MTCH2 MYO1D MZB1 NAGLU NCAN NEUROG2 NHSL2 NIP7 NKX3-1 NR2E3 NUDC OBSL1 OMG P2RY4 PAQR7 PDE9A PDF PHLDA3 PRDM8 PRR15L R3HDM2 RAB11FIP1 RAB44 RBFOX3 RIPOR1 RNF24 SEBOX SLC23A1 SLC26A11 SLC39A1 SLC51A SMARCD1 SREBF1 SRF STX8 SYT7 TBR1 TGFB1 THPO TNNT2 TP53I11 TPRN TYRO3 UCKL1 VPS53 WRAP73

Column: MEC-30-3645-s003.xlsx-Table_S16-Unnamed_3
Caption: genomic selection (Gienapp et al., 2019; Verhagen, Gienapp, et al., 2019 details in Methods **S1**)  Table S1‐S22  Click here for additional data file
Genes (370): ABCC3 ABHD11 ABRACL ACSF3 ACTR8 ACVRL1 ADCY6 AGPAT1 AGPAT2 AHCTF1 ALX4 AMHR2 AMIGO1 AMZ1 ANKRD34C ANKRD35 ANKRD9 ANP32E ANPEP APEH APLNR AREL1 ARHGAP35 ARHGEF38 ARID3B ARL13A ARL14 ASF1A B3GALNT1 BAZ2A BET1L BHLHA9 BMP2K BMP3 BOD1 BPGM BTC C1QTNF5 CBARP CBFA2T3 CCDC137 CCDC6 CCNDBP1 CDC20 CDCP2 CDHR4 CDK5 CENPT CFAP206 CFAP45 CHRNA10 CHST1 CISD3 CLU CLUH CNOT12 CNPY3 COG8 COL25A1 COL4A6 COL7A1 COMMD7 CORO6 CPD CPEB1 CPNE7 CSF3 CSTF2 CTBP2 CTRC CTSH DENND2D DMTN DNAAF5 DNMT3A DNMT3B DOK1 DPEP1 DRC7 DRD2 DTX2 DTX4 DUSP19 DYNLT4 ECE2 ECHDC1 EFNA1 EIF2A ELAPOR1 EMC2 EMILIN1 ERBB2 ETNK2 EVA1A EXT1 EXTL1 EYA3 FAHD1 FASTK FAU FBLN2 FBXO28 FCSK FIGN FKBP6 FLVCR2 FMOD FN3K FOXB1 FOXG1 FOXN2 GAD2 GADD45A GADD45B GAL GAREM2 GATA2 GATAD2B GCFC2 GDI2 GDPGP1 GFAP GLUL GM2A GMPPA GNAI3 GNG13 GPAT2 GPATCH4 GPRC5C GPSM1 GPX3 GRAP GRM4 GSE1 GTF2A1L GTSF1 HAPLN4 HDAC6 HDHD3 HMG20B HOXD3 HPCAL4 HSD17B7 IGFBP1 IGSF5 IL17B INKA1 IRF8 ISG20L2 ITGA11 ITGB1BP2 ITSN2 JMJD8 KBTBD13 KCNA10 KCNJ4 KIAA1755 KIZ KLF17 KLHL15 KRT18 LAPTM4A LARGE2 LARP1B LDHB LHX6 LNX1 LRRC34 LRRC55 MAB21L2 MAFA MAFB MAP1S MBD3 MEOX1 MESP1 MISP MKNK2 MLH3 MOB3C MPZL3 MRPS12 MRPS2 MRPS23 MSANTD2 MST1R MYH10 MYL3 N4BP3 NABP1 NAXD NCAN NCKAP1 NDUFV1 NFKB2 NKX2-3 NMRAL1 NMUR1 NOL9 NPTX1 NR5A1 NSUN5 NUF2 NXPH4 OLFML3 ORMDL3 OTOA P4HB PABPC1L PABPN1L PAM16 PAQR7 PAX2 PBX3 PBXIP1 PCBD1 PCGF1 PCIF1 PDIA2 PDRG1 PDX1 PEF1 PES1 PFDN1 PGAP2 PHLDA2 PHLDA3 PHLDB1 PIGC PIGV PIH1D1 PIN4 PIWIL2 PLEKHA6 PLEKHG5 PLTP PRRG3 PSMD2 PTDSS2 PYROXD2 R3HCC1L RAD51C RAI1 RAN RASL12 RASSF1 RBM46 RBPMS RCBTB1 RERE RESF1 REXO1 RGS16 RGS17 RHOU RIC8A RIPOR1 RNF220 RNF222 ROBO3 ROCK1 RPS4X RPS6KA1 RSPO3 RSPO4 RUNDC1 S100A1 S100A13 S100A14 S100A16 SACK1A SAMD12 SCYL1 SELPLG SEMA4G SEMA7A SERTAD2 SFRP1 SGMS1 SH2D3C SH3BP2 SHC1 SLC15A2 SLC17A9 SLC18A1 SLC26A9 SLC29A1 SLC34A1 SLC39A1 SLC39A11 SLC4A1AP SLC6A9 SMAGP SMARCD3 SNRNP25 SNUPN SNX29 SNX33 SP7 SPIRE2 SRGAP1 SRRD ST3GAL2 STAMBP STARD13 STAT6 STEAP3 STIL STK24 STK36 STK38L STRIP1 SUPT20H SYCE2 TAMALIN TDRD15 TEF TENT5D TET2 TGOLN2 THOC7 THRA TIPARP TIPE1 TLX2 TMEM106C TMEM119 TMEM125 TMEM184A TMEM238 TMEM37 TMEM51 TMEM62 TMLHE TNFRSF19 TNK2 TNRC6C TNS1 TOM1 TOMM5 TOP2A TRAF3 TSPAN12 TSPOAP1 TTC9 TVP23A UBC UBE2D1 UBE2L6 UBR1 UCK1 UMPS UNC5A USP44 UTP20 VDR VPS51 WDR45B WDR76 WIPF1 YKT6 ZAR1 ZBTB8B ZC2HC1C ZDHHC18 ZNF384 ZNF469 ZNF710 ZWILCH

Column: MEC-30-3645-s003.xlsx-Table_S17-Unnamed_3
Caption: genomic selection (Gienapp et al., 2019; Verhagen, Gienapp, et al., 2019 details in Methods **S1**)  Table S1‐S22  Click here for additional data file
Genes (9): ASIC4 CHTOP DLG3 DRC7 NAGLU NUDC RAB44 RIPOR1 TYRO3

Column: MEC-30-3645-s003.xlsx-Table_S18-Unnamed_3
Caption: genomic selection (Gienapp et al., 2019; Verhagen, Gienapp, et al., 2019 details in Methods **S1**)  Table S1‐S22  Click here for additional data file
Genes (18): APEH CFAP45 CLUH DPEP1 EFNA1 FOXN2 GCFC2 HDAC6 ITGB1BP2 ITSN2 MISP NMUR1 NR5A1 NXPH4 RPS4X SLC17A9 SLC6A9 USP44

Column: MEC-30-3645-s003.xlsx-Table_S19-Unnamed_3; MEC-30-3645-s003.xlsx-Table_S21-Unnamed_3; MEC-30-3645-s003.xlsx-Table_S22-Unnamed_3
Caption: genomic selection (Gienapp et al., 2019; Verhagen, Gienapp, et al., 2019 details in Methods **S1**)  Table S1‐S22  Click here for additional data file
Genes (6): CFAP45 CLUH DLG3 NR5A1 NUDC SLC6A9

Column: MEC-30-3645-s003.xlsx-Table_S20-Unnamed_1
Caption: genomic selection (Gienapp et al., 2019; Verhagen, Gienapp, et al., 2019 details in Methods **S1**)  Table S1‐S22  Click here for additional data file
Genes (23): APEH ASIC4 BTC CFAP45 CHTOP CLUH DLG3 EFNA1 FOXN2 HDAC6 ITGB1BP2 MISP NAGLU NMUR1 NR5A1 NUDC NXPH4 RAB44 RIPOR1 RPS4X SLC17A9 SLC6A9 TYRO3
